Paper: PMC3107995
Source: Rummagene, which extracts columns of genes from supplementary tables. Genes are given as human symbols even where the study used another organism, and not in the table's order.

Column: mv-v17-1324.nxml--Gene
Caption: the cDNA subtraction, the expression level of actin and endothelin receptor type B (EDNRB; **Table 2**)  Sequence of forward and reverse primers used for PCR amplificationActinANLNANP32ECKAP5CTSKDTLEDNRBMTAPPPP3CATSPYL5TYRP1
Genes (10): CKAP5 ANP32E EDNRB DTL ANLN MTAP PPP3CA TYRP1 TSPYL5 CTSK
